Source: Rummagene, which extracts columns of genes from supplementary tables. Genes are given as human symbols even where the study used another organism, and not in the table's order.

Genes (9): CDK2 EGFR SRC JAK2 ERBB2 CDK4 CCND1 CHEK1 PARP1
Column: pone.0333978.s002.docx-0-Target

Genes (70): F2 ESR2 PIM2 DRD2 PIM1 JAK3 CYP2D6 CYP1A2 SYK MTAP PRKCQ LCK SLC6A4 CCR1 HTR2A KCNA5 METAP2 FLT3 PARP1 ADORA3 EGLN1 LAP3 EGFR TYRO3 DPP9 AURKB ADRB2 CCND1 CCNE1 HTR1A ADRB3 JAK2 OPRD1 FAP IDO1 KISS1R HRH1 BIRC3 CHEK1 ZAP70 CCNE2 ILK CHRNA3 JAK1 HTR2C REN CASR CDK9 XPNPEP1 CDK4 ABCB1 SLC6A3 IGF1R KDM1A SRC ERBB2 F10 FDFT1 BIRC2 PRMT1 PIM3 MAOA LYN CDK2 MAPK14 NOS1 TACR1 MAP2K1 XIAP PEPD
Column: pone.0333978.s004.xlsx-Intersecting_targets-70_common_elements_in_List_1_and_List_2

Genes (106): CHRNB3 CDK2 EGFR ILK ADRB2 JAK1 DRD2 FDFT1 CYP2D6 IDO1 ABCB1 HTR1B ESR2 PEPD FAP PRMT8 KCNA5 CHRNB2 MAP3K12 PNMT ADRA1A CHRNA3 BIRC2 DPP9 JAK3 DPP8 CHRM4 XPNPEP2 LAP3 EGLN1 MAOA PRMT6 HTR2B HTR2C SLC6A4 HTR7 ADRA1D BIRC3 ADRA1B MCHR1 CCNE1 SLC6A3 ADRA2C MAPK14 METAP2 SRC PARP1 CDK4 F2 NOS1 CYP1A2 SYK CHRNA6 CCND1 PIM3 PDE10A ERBB2 FLT3 OPRD1 LYN LCK GRIN2B MAP2K1 AURKB CA4 CYP51A1 HTR6 PIM2 SLC18A3 ADRB3 TACR1 IGF1R DNPEP JAK2 ZAP70 MTAP DRD3 XIAP HTR2A TYRO3 CCNE2 HRH1 KDM1A ADRA2B GRM5 F10 TRPV3 SIGMAR1 HTR1A DRD4 CHEK1 CASR PRMT1 CCR1 CDK9 KISS1R REN SLC6A2 PRKCQ ADRA2A HRH3 ADORA3 LTA4H XPNPEP1 PIM1 ADRB1
Column: pone.0333978.s004.xlsx-Propranolol_Targets-Unnamed_1

Paper: PMC12904466
